Paper: PMC9092402 (part 6 of 6)
Source: Rummagene, which extracts columns of genes from supplementary tables. Genes are given as human symbols even where the study used another organism, and not in the table's order.

Column: advancesADV2021006410-suppl2.xlsx-Table_S9-Unnamed_121
Caption: Click here for additional data file
Genes (47): AMBRA1, ANO2, ANP32B, CLEC1A, CREB3L1, CUTA, DCTPP1, DNAJC13, EIF3K, F11R, FAIM2, FBXO38, G6PC3, GADD45G, MIS12, MRPL20, MSLN, MYL9, NPTN, NRXN3, OTULINL, PODNL1, PTPN18, RAX, RNF167, SAC3D1, SAR1A, SCRG1, SEZ6L, SLC25A32, SLC25A38, SLC43A3, SLC6A1, SMC2, TAT, TBX21, TFEC, TM4SF4, TM4SF5, TMED9, TMEM59L, TNFRSF13B, UGT2B4, ULK4, USP36, WASL, XYLB

Column: advancesADV2021006410-suppl2.xlsx-Table_S9-Unnamed_122
Caption: Click here for additional data file
Genes (47): ATP6V0A4, B3GALT5, C6orf62, CCDC121, CIZ1, COL5A3, CXCR6, CYSLTR2, DEF8, ELAC2, ERGIC3, FNDC3A, GMIP, GPR171, HDHD5, HTR3B, IMP3, IMPACT, KLK14, LRRN3, LRTM1, LYPD1, MAGT1, MAP7D1, MRPS16, NAMPT, NR1H4, NRXN1, POLA2, QRSL1, RAB21, RIPOR1, SERPINA7, SIGLEC9, SLC10A1, SLC38A3, SMPX, SND1, SPON2, TBC1D16, TBL3, TCEAL4, TOR1AIP1, TSSK2, TTR, UGT2B15, WASHC4

Column: advancesADV2021006410-suppl2.xlsx-Table_S9-Unnamed_123
Caption: Click here for additional data file
Genes (45): AKAP7, CDON, CDV3, CLEC1A, COQ2, DENND1A, DERA, DIPK2B, DLC1, EXOC2, FHL5, FNBP1L, GMEB1, GPRC5D, HSPB7, IRF2BP1, KDM6B, LMOD1, MRPS28, MRPS33, NEUROD4, PLXNC1, POSTN, PPIL2, RASIP1, RIC8A, RIOK2, SLC17A4, SLC22A1, SLC24A2, SLC27A5, SUN1, SVEP1, TBC1D9B, TBX21, TFR2, TNFRSF12A, UBA5, UGT2B4, USP39, USP48, VIL1, WDR73, ZBTB32, ZNF639

Column: advancesADV2021006410-suppl2.xlsx-Table_S9-Unnamed_124
Caption: Click here for additional data file
Genes (47): ABRAXAS2, ADM2, BFAR, CDKN2AIP, DAZAP1, ENOX1, ERC1, GABBR2, GEMIN7, GIT1, GLT8D1, GORASP2, GPKOW, HMG20B, IFT56, KLHDC4, LIPT1, MYL9, NES, NR1I3, NUSAP1, OSBPL9, PCTP, PI15, PLK4, PTGES3, RDH11, RIN2, SAMSN1, SIK3, SLC17A2, SLC27A2, SLC30A10, SLC61A1, SMAP1, SOSTDC1, SPINK1, SPTBN5, THPO, TMEM184B, TMEM39B, TUBG2, UGT2B15, VENTX, VTN, WSB2, ZDHHC24

Column: advancesADV2021006410-suppl2.xlsx-Table_S9-Unnamed_125
Caption: Click here for additional data file
Genes (46): ACOX2, AGPAT5, AMBRA1, ANAPC13, BIN3, CCNP, CHST8, CLPX, DNAI1, DNM3, GLIPR1, GMPR2, GP6, GPRASP1, GPSM3, HAAO, HDHD5, HEYL, IFITM2, IFT46, LAP3, LRRC59, MAST2, MED13L, MGRN1, MMRN2, MRPL15, MS4A6A, NR2E3, POP4, PRMT7, SLC17A7, SLC25A32, SLCO1B1, SPP1, TESK2, TMED9, TMPRSS2, TTC22, UCHL5, VIL1, VPS4A, ZCCHC4, ZMYND10, ZNF358, ZNF549

Column: advancesADV2021006410-suppl2.xlsx-Table_S9-Unnamed_126
Caption: Click here for additional data file
Genes (46): ADAMTS12, AKR1D1, AP1AR, ARMC7, ARPP19, CCDC33, CHMP4A, CIAO2B, CLEC1B, CNIH4, CRTAM, EML3, EXOC2, FAM124B, FAM174C, FOXB1, GPNMB, JAKMIP2, KLHDC4, KLHL11, KMO, LARP7, MTMR14, NFU1, NKIRAS2, NPLOC4, PADI2, PAPOLA, PCDH12, PCDH17, PGLYRP4, POSTN, SAMSN1, SEC11A, SHC2, SLC22A7, SLC45A2, SNX13, SRPRB, SSX3, TBL2, TDRD7, TIPRL, TSLIG3A, TTPA, VTN

Column: advancesADV2021006410-suppl2.xlsx-Table_S9-Unnamed_127
Caption: Click here for additional data file
Genes (45): ABCA6, ACAP2, ACOX2, ALKBH4, CACNG3, CCDC69, CEND1, CISD1, COMMD9, COQ3, DBF4, DPY19L4, EDA2R, EDC3, ELMO1, FILIP1L, GADD45G, GORASP2, GPR171, IFI44, IFT25, LEF1, MRPS22, NDOR1, NDUFAF4, NOP10, NSD1, PANK4, PCID2, PHLDB1, PIAS4, PLA2G4C, SIX2, SNX5, SUB1, SULT2A1, SYNPO2L, TM2D1, TRABD, UBIAD1, UGT2B4, UTP20, VN1R1, ZNF668, ZNF821

Column: advancesADV2021006410-suppl2.xlsx-Table_S9-Unnamed_128
Caption: Click here for additional data file
Genes (44): ANGPTL3, ANKRD10, ANKRD40, CCDC90B, CIAO2B, CISD1, CNGB3, CNNM2, DBF4, DDO, DNPEP, F11R, GANAB, GIMAP4, GRPEL1, HERC5, HRH4, HSD17B6, IQGAP2, KLHL9, MCTS1, MYCT1, MYOF, NDOR1, NOL6, PADI4, PANK2, PLA2G4C, PLK2, RIC8A, SCG3, SERP1, SLC38A3, SNAP91, STIP1, STRN4, SYNPO, TACC3, TAOK3, TAT, TBX21, UNC45A, WBP11, ZBP1

Column: advancesADV2021006410-suppl2.xlsx-Table_S9-Unnamed_129
Caption: Click here for additional data file
Genes (44): ACOT9, ANO2, APOL1, ARHGEF16, ASCC1, BIN2, C11orf58, CD244, CDKN2AIP, DDX25, DPP8, GFOD2, GNMT, HSD17B6, IFI44L, IFT25, KIF2C, MMP24, MRPS16, MYL11, MYL12B, NID2, NKRF, NOL6, PCDHGB5, PILRA, PLA1A, PVRIG, REEP4, RIC8A, RPP38, RUFY1, SAP18, SCFD1, SDS, SERPINA7, SKAP1, SLC5A7, SLCO1B3, STMN4, STX12, TBL2, ZNF407, ZNF415

Column: advancesADV2021006410-suppl2.xlsx-Table_S9-Unnamed_130
Caption: Click here for additional data file
Genes (44): AHNAK, ARMC1, BEX1, C2orf42, CHP2, CLEC4A, CNTN6, CORO2B, DBR1, EMCN, EPN1, FCN3, GLMN, HNRNPA0, IL17RA, IQCC, LRRC42, MLH3, MRPL17, NCKIPSD, NFASC, NPC1L1, NUP62, PCNP, POFUT2, RBPMS, RNF126, RNF25, SKAP1, SLC27A3, SLC27A5, SLCO5A1, SNX10, SPCS1, SRPRB, TDO2, TNIP2, TRPV2, TSBP1, UBXN1, ULBP1, URM1, VNN1, ZNF787

Column: advancesADV2021006410-suppl2.xlsx-Table_S9-Unnamed_131
Caption: Click here for additional data file
Genes (43): BCL2L13, BTBD7, C21orf91, CD300A, CEP55, CIT, COPS5, DKKL1, EBF2, ECPAS, FRMD8, FRS3, GMIP, GRWD1, HAUS3, HPGDS, HSD17B6, HSPB6, METTL9, MS4A5, MYG1, NAT8, NME7, OSGIN1, PCDHB11, PGLS, PLAAT3, PVRIG, SAP30BP, SEC61A1, SLC27A2, SOX18, SPATS2, SULF1, TFPI, THAP11, THAP4, TRMU, TUBB1, UIMC1, USP47, VNN1, ZFC3H1

Column: advancesADV2021006410-suppl2.xlsx-Table_S9-Unnamed_132
Caption: Click here for additional data file
Genes (43): A1CF, ACBD3, ASB8, ASXL2, ATP5MG, CMPK1, CPSF6, DIPK2B, EDA2R, ELP3, EXOC2, FAM32A, FBXL4, FYCO1, HSPB7, KCNK5, LZTS1, MKRN2, MRPS16, MTG1, MXRA5, MYL11, NAT8, NID2, PAPSS2, PLEKHA5, QPRT, ROBO4, SMR3B, SPATA7, SPOCK3, TACO1, TFR2, TLR7, TNIP2, TPX2, UCHL5, USP48, VPREB3, YTHDF3, ZDHHC6, ZNF253, ZNF747

Column: advancesADV2021006410-suppl2.xlsx-Table_S9-Unnamed_133
Caption: Click here for additional data file
Genes (44): ABCB11, ALG5, C7orf25, CDC73, CLEC1A, DENND3, EID1, EPCIP, FBXL5, FCRL2, FHIP2B, FTSJ3, HAAO, HAUS3, IFT52, INVS, IRAK3, KLHL11, LILRA5, LTB4R2, MLXIPL, MMRN2, MOXD1, MRPL11, MTDH, NDUFB11, NR1I3, NUP42, NXF3, PAPSS2, PIAS4, PTCRA, SIGLEC7, SMARCAL1, ST8SIA3, STMN2, TAB2, TLR8, TM4SF4, TOR1AIP2, TUBA8, UEVLD, XAF1, ZPBP

Column: advancesADV2021006410-suppl2.xlsx-Table_S9-Unnamed_134
Caption: Click here for additional data file
Genes (43): BCL2L13, BFAR, BNC2, CIAO2B, CLEC4E, CREG1, CYTH4, DEF8, FAM124B, FBXO31, FYCO1, GMPPA, HJURP, IMP3, IMP4, INTS15, KCNK12, KERA, KIF3A, METTL9, MRPS11, MRPS34, NCDN, NLGN1, NR1H4, NR1I3, OTUD7B, P2RY13, PAPOLB, PCOLCE2, PDCD10, PIGP, PLXND1, RIC3, RNF186, SAMD14, SERPINA10, SHC2, TTR, TUBG2, TXLNA, UBQLN3, ZNF710

Column: advancesADV2021006410-suppl2.xlsx-Table_S9-Unnamed_135
Caption: Click here for additional data file
Genes (42): ABCA8, ALG8, CBX3, CCDC69, CHST12, DDX50, EDC3, FAM120A, GIMAP4, GMPR2, GPRC5B, GREM1, IFT25, INSL6, INTS11, KANK3, L1TD1, MBTPS2, METTL5, MUS81, NR1H4, PDZRN3, PRDM8, PROZ, PTPN18, RASL12, RIOX1, RNASEH1, RPGRIP1, SAMD9, SEC61A1, SIGLEC9, SIX5, SPATS2, STIMATE, SULF1, TCTN2, TMEM59L, TREM1, UGT2B4, UPB1, ZNF529

Column: advancesADV2021006410-suppl2.xlsx-Table_S9-Unnamed_136
Caption: Click here for additional data file
Genes (40): ABCA8, ANGPTL3, ANKRD1, ATP10B, BEST2, CBLL1, CDKN2AIP, CUEDC2, CYP4F8, DPY19L4, EXD2, GNG13, HAO1, HERC6, IL26, MGAT4A, MYCT1, NUP210, PCDH12, PTBP2, RAX, RIN2, RNF167, SIGLEC9, SLCO1B1, SLURP1, SNED1, TBC1D17, TM4SF5, TNPO2, TOLLIP, TOR1B, TRPM3, TULP4, U2AF2, UCHL5, UGT2B15, WBP11, ZMYM1, ZNF394

Column: advancesADV2021006410-suppl2.xlsx-Table_S9-Unnamed_137
Caption: Click here for additional data file
Genes (40): ACSM5, ANKRD28, BCL11A, CHST12, COPS7A, COQ2, CPAP, GABARAPL2, GORASP2, GPR132, LPIN2, MED18, METTL8, MOCOS, MOGAT2, MUS81, NETO2, PIAS4, PLXDC1, QPRT, RBM41, RBPJL, RPF1, RRP1B, RWDD1, SASH3, SLC17A3, SLCO1B3, SNX19, SPC25, SPSB3, SRPX2, TBC1D17, TOR1AIP1, TXNL4B, UBD, URGCP, VIL1, VSX1, ZBED5

Column: advancesADV2021006410-suppl2.xlsx-Table_S9-Unnamed_138
Caption: Click here for additional data file
Genes (39): ADAMTS12, AMOTL2, CCDC40, CENPN, CIAO2B, CLCA4, CNKSR2, COMMD4, COMMD8, CREBZF, DEFB126, EFEMP2, HAMP, IL19, IQGAP2, LMBR1L, LTB4R2, MCF2L, MRPS27, MYCT1, NEUROG2, NPC1L1, NR1I3, OLFML2B, PLVAP, PODNL1, RHOT1, SLC13A4, SLC35H1, SLC38A10, SLC38A4, SLCO1B1, THOC7, TM6SF1, VENTX, VTN, WASHC3, WIPI1, ZBTB32

Column: advancesADV2021006410-suppl2.xlsx-Table_S9-Unnamed_139
Caption: Click here for additional data file
Genes (39): ACOX2, ADAMTS12, ADI1, ADM2, ANXA10, ARMC1, ARPC5L, ASB6, CCDC198, CD209, CPA4, CRTAC1, DCTN4, DCTN5, ERGIC3, FSTL4, FXYD7, GPKOW, GREM1, HDHD5, HIVEP3, IFT25, INPP5E, ISCA1, KIFAP3, MYL7, NEDD4L, NEUROD6, NPLOC4, NR1H4, OBSCN, OSGIN1, RNF11, SLC17A3, SMC5, THAP4, TMEM140, UBAP2, ZMAT5

Column: advancesADV2021006410-suppl2.xlsx-Table_S9-Unnamed_140
Caption: Click here for additional data file
Genes (38): A1CF, AMZ2, ANKFY1, BHMT2, CEP55, CISD1, COPZ2, CPNE7, CRB1, DYNLRB1, EMCN, G6PC3, HSPB7, IFT52, IL20RA, IQGAP2, KLHL11, KLHL12, KLHL7, KMO, MCOLN3, METAP1, MYOZ3, NKIRAS2, PRDM8, REEP1, RLIG1, SLC17A4, SLC25A32, SLC47A1, SV2C, TDRD7, TRAPPC14, UBE2D4, WDR11, ZCCHC4, ZNF335, ZNF394

Column: advancesADV2021006410-suppl2.xlsx-Table_S9-Unnamed_141
Caption: Click here for additional data file
Genes (37): ADAMTS12, ANXA10, ASXL2, AZIN1, CHMP4A, CMPK1, COMMD9, DAAM2, DDX60, DHX32, ERGIC3, FAIM2, FBRS, HIPK2, INPP5K, KRI1, METTL3, MLXIPL, MYL12B, MYRIP, NGRN, NSFL1C, PGCKA1, PLA2G4C, RASL11B, RETREG1, RHOT2, RPL13A, SLC22A17, SLC25A13, SPC25, SPO11, TM2D1, TUBG2, TULP4, WDR11, ZNF548

Column: advancesADV2021006410-suppl2.xlsx-Table_S9-Unnamed_142
Caption: Click here for additional data file
Genes (37): ACTR10, AIPL1, CD2AP, DACT1, DOCK10, GDAP1L1, GPR171, HSD17B6, IKZF4, IL17B, INPP5E, KANK3, KHDRBS2, LRRC15, LRRN3, MAGT1, MBTPS2, MYT1L, NUDT9, PCOLCE2, PLXDC1, PVRIG, QPRT, RETN, RIN2, RNF25, SEC23A, SERPINA10, SLC30A10, SOX18, SPATA7, SPSB3, STRN4, TRHDE, UEVLD, YIPF1, ZFYVE26

Column: advancesADV2021006410-suppl2.xlsx-Table_S9-Unnamed_143
Caption: Click here for additional data file
Genes (36): ADO, ANKFY1, ARHGAP26, BHMT2, BIN3, CAMKV, CENPN, CHD8, CIAPIN1, DENND1A, EFEMP2, EID1, FYCO1, GNMT, HJURP, IL17RB, KLF15, LRRC49, MMP25, NUP54, NXF3, PILRA, PRRC1, PYHIN1, RIGI, ROBO4, SHISA6, SKAP1, SLC24A2, TBC1D13, TBX21, TMED9, TRPV2, TUT1, UBD, UPB1

Column: advancesADV2021006410-suppl2.xlsx-Table_S9-Unnamed_144
Caption: Click here for additional data file
Genes (35): ACD, AHCTF1, ANGPTL3, ASCC1, ATXN10, CA14, CLEC4A, CNIH4, CREBZF, CYSLTR2, DEF8, ERGIC3, FN3K, FSTL4, GCC1, GPN2, GPR173, HAO1, MRPS15, MYRIP, NCR3, NDUFB11, NKAIN1, OGDHL, PCDHGB5, PCTP, SCARA3, SENP5, SLC38A10, SLCO1B1, SUSD4, TDP1, VNN1, ZMAT5, ZNF580

Column: advancesADV2021006410-suppl2.xlsx-Table_S9-Unnamed_145
Caption: Click here for additional data file
Genes (36): ACSM5, ANKRD34C, BEX1, BTBD8, CCDC85C, CLEC4E, CORO7, CPA4, CYP4F12, DBR1, DPEP2, EPCIP, GMPPA, GPN2, GTF2H5, IL26, KRI1, LRRC15, METTL9, MMS19, MXRA8, MYOZ2, NAT8, OBI1, ODR4, PCDHGA1, PCOLCE2, PVRIG, RASIP1, RC3H2, RPL36, SEMA6A, SLC26A1, SLC7A11, TMEM176B, ZNF335

Column: advancesADV2021006410-suppl2.xlsx-Table_S9-Unnamed_146
Caption: Click here for additional data file
Genes (32): A1CF, ACSL6, AGMAT, AHCTF1, ARL8B, AVPI1, CABP5, CENPN, CHCHD3, CYSLTR2, DEF8, DHX29, FBXO22, FBXO31, GMIP, GNMT, MS4A6A, NOL12, PID1, PRKD3, PRMT8, PRRC1, RNF25, SEC61A1, SHC3, SLC22A7, SYTL2, TLR7, TM4SF5, ZDHHC4, ZMAT4, ZNF668

Column: advancesADV2021006410-suppl2.xlsx-Table_S9-Unnamed_147
Caption: Click here for additional data file
Genes (33): AMZ2, ANGPTL3, ATP8B4, C19orf73, DIPK2B, DNAJC12, FAM120C, FXYD6, GSDMD, IFIT5, INTS11, INVS, KCMF1, KLHL7, MIA2, MTMR14, PAPOLG, PAPSS2, PNMA8A, POMT2, RTP4, SENP5, SERPINA10, SEZ6L, SLC27A5, SLC38A4, TMED9, VASH2, VN1R1, WDR13, ZDHHC3, ZNF654, ZZZ3

Column: advancesADV2021006410-suppl2.xlsx-Table_S9-Unnamed_148
Caption: Click here for additional data file
Genes (32): ANKS1B, ANO2, ASPN, ATG3, CCDC198, FAM174C, FZR1, HAO2, IFIH1, KRI1, KRTAP1-3, NRBF2, PPA2, QPCT, RBMXL2, RGN, RHOF, SEC14L4, SLC27A2, SLC4A5, SLCO1B3, SMPX, SPC25, TBC1D22B, TIPRL, TLR8, TUT1, UFSP2, VANGL1, ZDHHC4, ZNF669, ZNF696

Column: advancesADV2021006410-suppl2.xlsx-Table_S9-Unnamed_149
Caption: Click here for additional data file
Genes (31): ADAMDEC1, AHNAK, ARPC5L, CADM3, COL5A3, FBXL12, GPRC5D, GTF2H5, HCFC1R1, IKZF4, LRTM1, MFN1, MRPL9, MUS81, NR1I3, OLFML3, PCDH11Y, PGAP1, PIPOX, PLXDC1, RAB17, SERP1, SHQ1, SLC24A2, SLC39A6, SLC47A1, SLC7A9, TMBIM4, TMEM176B, UCHL5, ZWILCH

Column: advancesADV2021006410-suppl2.xlsx-Table_S9-Unnamed_150
Caption: Click here for additional data file
Genes (31): BMP10, CCDC198, CIAO2B, DALRD3, GNPTAB, HAO1, IMP4, INTS15, MMADHC, MMP25, MTDH, NGLY1, NR1H4, P2RY13, PGCKA1, PRODH2, PRX, RCN3, SAMHD1, SCYL2, SEPHS2, SLC12A5, SLC38A7, SNX10, SPATS2, SULT4A1, TMED7, TMEM39B, TSEN34, WDR82, ZNF606

Column: advancesADV2021006410-suppl2.xlsx-Table_S9-Unnamed_151
Caption: Click here for additional data file
Genes (31): A1CF, ACSM5, ACTR8, ADI1, CELA2B, CHFR, DDA1, DNASE2B, DNM3, EXD2, FKBP10, GAPDHS, GLT8D1, HSPB6, IFT25, KLHL1, LRRC20, MBOAT7, MRPS15, PCTP, PNMA3, PRPF19, PVRIG, SLC17A2, SLC30A10, SLC35D1, TMPRSS5, TRAF3IP3, TREM1, UFSP2, ZNF614

Column: advancesADV2021006410-suppl2.xlsx-Table_S9-Unnamed_152
Caption: Click here for additional data file
Genes (31): ABCA8, ACD, ALX4, ARHGAP24, C1orf35, CARS2, CHST12, CLSTN2, DCTPP1, EXOC1, FOXD3, GALNT8, HAAO, IL17RB, KCNK13, KIRREL1, MRPS18B, NDRG4, NGRN, NPFFR1, PCDHA5, PDZRN4, PIPOX, PPP4R2, QRSL1, RIN2, SFXN1, SLC38A1, SLC38A4, WBP11, ZNF430

Column: advancesADV2021006410-suppl2.xlsx-Table_S9-Unnamed_153
Caption: Click here for additional data file
Genes (31): BHMT2, BLTP1, C5orf15, CALY, CD244, CDH19, CLUL1, CMPK1, DOK3, FYCO1, GPRC5C, HAO1, IMPACT, IRGC, KCNV2, LMBR1L, METTL5, NCR3, NPVF, OGDHL, PVRIG, RBM41, REEP1, RIPOR1, RSAD2, SPATA7, TMEM176A, UBD, XPNPEP3, XYLT1, ZSCAN16

Column: advancesADV2021006410-suppl2.xlsx-Table_S9-Unnamed_154
Caption: Click here for additional data file
Genes (31): ACSM5, ADIPOR2, APOM, BBLN, CCR2, CSNK1G1, DIPK2B, DPEP3, GCC1, GLT8D1, GNMT, ICOS, LTB4R2, MIOS, NOP10, OLFML3, PANK2, PCDH17, PSORS1C2, RHOT1, RHOT2, RPGRIP1, SEMA4G, SLCO1B1, TAS2R14, TBC1D16, TRIB2, UBAP2, ZNF34, ZNF385D, ZNF668

Column: advancesADV2021006410-suppl2.xlsx-Table_S9-Unnamed_155
Caption: Click here for additional data file
Genes (30): ANGEL2, ANGPTL3, ARMC7, ASB9, ATP8B4, CAMK1G, CEP76, CISD1, CORO7, CYP4F12, FBXO11, GBA3, GEMIN7, GLT8D2, GOLIM4, GPR135, HIF1AN, MIER2, NPLOC4, OSTM1, PDE11A, R3HCC1, SASH3, SDR39U1, SLC17A3, SLC38A4, STMN4, TMEM165, TRA2A, UGGT1

Column: advancesADV2021006410-suppl2.xlsx-Table_S9-Unnamed_156
Caption: Click here for additional data file
Genes (30): ABCG5, AGMAT, ASPM, DENND1A, GPR63, GSDMD, IQGAP2, KCNMB4, KLHL9, METTL3, MMRN2, MRPS7, PDIA2, PRUNE2, RC3H2, RCN3, SLC12A8, SLC25A32, SLC41A3, SLC43A3, SLCO1B3, SPG11, SPSB3, SRPRB, TMEM176A, UBIAD1, WDR11, ZMYM1, ZNF446, ZNF484

Column: advancesADV2021006410-suppl2.xlsx-Table_S9-Unnamed_157
Caption: Click here for additional data file
Genes (30): ALDH8A1, ALPK3, ATF7IP2, ATP6V0A4, COMMD8, CREB3L1, CYP3A43, FAM124B, FERMT2, GPR107, GPR132, INPP5E, MUS81, MYL7, MYO15A, NACA2, NPC1L1, NSFL1C, PCLO, PEX26, PHACTR1, SLC30A10, STMN4, SYNPO2L, THAP10, USP48, VANGL1, WDR41, YIPF4, ZNF276

Column: advancesADV2021006410-suppl2.xlsx-Table_S9-Unnamed_158
Caption: Click here for additional data file
Genes (28): A1CF, AGGF1, APOM, ARPC5L, CDON, CHRDL1, CIAPIN1, DHX57, EDC3, HAMP, HOPX, IARS2, IFT46, KLHL26, LRRC19, MAGEF1, MIA2, NDUFAF4, OSBPL7, PANK2, RETN, SLC7A9, SYT13, TFDP3, TRPM8, UBQLN2, WDR82, ZNF749

Column: advancesADV2021006410-suppl2.xlsx-Table_S9-Unnamed_159
Caption: Click here for additional data file
Genes (27): ACBD3, ANXA10, BMERB1, CEP55, DENND1A, ENOPH1, EXOC1, GALNT14, GLOD4, LYPD1, MIIP, MLXIPL, MRFAP1L1, MTDH, MYCT1, OLAH, PI15, PLSCR4, RUFY1, SCG3, SEC14L4, SLC38A1, SLC38A10, SPTBN5, TRIM9, UGT2A3, ZNF471

Column: advancesADV2021006410-suppl2.xlsx-Table_S9-Unnamed_160
Caption: Click here for additional data file
Genes (26): ACTR8, AGMAT, ASXL2, ATF5, CCDC90B, DDX25, DNAJC22, DNAJC24, FCF1, GBA3, GFOD2, KLC2, LAP3, LIN28A, MS4A4A, NSUN3, PCTP, PIKFYVE, SERPINA10, SPATA7, SPSB3, SRPRB, TCEAL2, ULBP1, ZCCHC24, ZNF682

Column: advancesADV2021006410-suppl2.xlsx-Table_S9-Unnamed_161
Caption: Click here for additional data file
Genes (26): ABCG5, ACTR10, AMOTL2, BICC1, C1orf216, COPS4, CUX2, DCXR, DPEP2, EDA2R, FN3K, GLT8D1, HIPK1, INHBE, MMP25, NME7, SFXN1, SHISA6, SLC45A2, SPATS2, TUBB1, UEVLD, URM1, ZBBX, ZNF276, ZNF428

Column: advancesADV2021006410-suppl2.xlsx-Table_S9-Unnamed_162
Caption: Click here for additional data file
Genes (25): ALDH8A1, CCDC90B, DNAH7, EMID1, FRMD8, HJURP, HKDC1, IRGC, JMJD1C, LEF1, MOSPD3, MS4A6A, NCR3, PWWP2A, PYHIN1, QPRT, RERGL, RSL24D1, RUNDC3B, SLCO1C1, SPOCK3, TRAPPC9, UBE2Z, UPB1, YIPF2

Column: advancesADV2021006410-suppl2.xlsx-Table_S9-Unnamed_163
Caption: Click here for additional data file
Genes (24): ASB8, BHMT2, CDC40, FCRL2, GPR85, HAO1, HERC5, IFT46, IL26, L2HGDH, LILRA5, MRPL17, MTG1, MTMR14, NCR3, OSBPL7, PAQR3, RAB11FIP1, SPPL2B, ST8SIA3, TIPRL, TNIP2, TRPM8, WDR13

Column: advancesADV2021006410-suppl2.xlsx-Table_S9-Unnamed_164
Caption: Click here for additional data file
Genes (23): ACSM5, ATG3, CCR2, CENPN, COL18A1, DDX4, EIF3L, ELOVL1, FTSJ3, MRFAP1L1, MYRIP, OGFOD2, OPA3, OTUD7B, PIGP, PKNOX2, PLA1A, PRX, PTCRA, STIMATE, TSGA10, UGT2A3, ZNF675

Column: advancesADV2021006410-suppl2.xlsx-Table_S9-Unnamed_165
Caption: Click here for additional data file
Genes (22): ACBD3, AGMAT, AHNAK, CCR2, DNAJC24, EDA2R, GPRC5B, LBH, LMAN1L, LRRC3, MAGEL2, PBK, PCOLCE2, PID1, RWDD1, SAMD14, SPATS2, TET3, TMX1, TRPV2, USP12, ZNF471

Column: advancesADV2021006410-suppl2.xlsx-Table_S9-Unnamed_166
Caption: Click here for additional data file
Genes (20): ALG9, C21orf91, CCDC90B, CRISPLD2, DNAJC28, EFHD1, GNG13, GNMT, KCTD13, KLHL7, MRPL40, NRIP2, RIC8A, RIPOR1, SLC38A4, SLCO5A1, TRMT112, TSEN34, ZDHHC24, ZNF428

Column: advancesADV2021006410-suppl2.xlsx-Table_S9-Unnamed_167
Caption: Click here for additional data file
Genes (20): ACSM5, ANGPTL3, BCL11A, CMPK1, COG7, CREB3L1, CSPP1, GUF1, INHBE, KANK3, MBOAT7, MUL1, NETO2, PLEKHA5, PYHIN1, SLC47A1, SPATS2, SPC25, ZFAND3, ZNF493

Column: advancesADV2021006410-suppl2.xlsx-Table_S9-Unnamed_168
Caption: Click here for additional data file
Genes (17): CARS2, CDHR1, DIPK2B, ETAA1, HIVEP3, MED25, PDPR, PGCKA1, PKNOX2, RUNDC3B, SLCO1B3, SPATA6, TIMM50, TM6SF1, UBA5, ZFTA, ZNF549

Column: advancesADV2021006410-suppl2.xlsx-Table_S9-Unnamed_169
Caption: Click here for additional data file
Genes (16): ATP6V0E2, DOK3, EGLN1, FXYD7, GATAD2A, GEMIN7, GIMAP6, HJURP, IKZF4, NEUROG2, SLC25A28, SLC35C1, TBC1D16, TMEM176B, XPNPEP3, YIPF2

Column: advancesADV2021006410-suppl2.xlsx-Table_S9-Unnamed_170
Caption: Click here for additional data file
Genes (16): ACBD3, ADPGK, CADM4, CCNP, CUEDC2, DNAH3, GSDMD, IL20RA, MMP25, MRPL20, NUCKS1, PANK2, SLC30A10, SNX10, XAF1, ZNF428

Column: advancesADV2021006410-suppl2.xlsx-Table_S9-Unnamed_171
Caption: Click here for additional data file
Genes (15): A1CF, ACD, BNC2, DDA1, FBXO11, FHIP2B, IL17RB, IL26, MAGT1, MMRN2, MPIG6B, RAB40A, RETREG1, SMU1, TTC23

Column: advancesADV2021006410-suppl2.xlsx-Table_S9-Unnamed_172
Caption: Click here for additional data file
Genes (14): CEACAM21, DCLRE1B, DOT1L, FAM124B, FAM76A, IMP3, LRRN3, PVRIG, RAB20, SAMD9, SERPINA10, SPG11, TEX12, TSEN34

Column: advancesADV2021006410-suppl2.xlsx-Table_S9-Unnamed_173
Caption: Click here for additional data file
Genes (15): ATXN7L1, C11orf16, EDC3, FTO, HSD17B11, LILRA5, LIN7C, LRRC49, MRPS11, MTDH, OGDHL, RPP25, TASL, ZFTA, ZNF668

Column: advancesADV2021006410-suppl2.xlsx-Table_S9-Unnamed_174
Caption: Click here for additional data file
Genes (14): ANKRD34C, ATP8B4, CDV3, CYP4F11, DHX57, HAO2, HERC6, MEPE, MYCT1, SLC38A10, SUSD4, TMEM41B, TSLIG2, YIPF2

Column: advancesADV2021006410-suppl2.xlsx-Table_S9-Unnamed_175
Caption: Click here for additional data file
Genes (13): CDKN2AIP, CISD1, FTO, GREM2, MOCOS, PIPOX, SIX5, SLC17A6, SLC25A32, SLC38A10, SPAG16, URM1, ZNF426

Column: advancesADV2021006410-suppl2.xlsx-Table_S9-Unnamed_176
Caption: Click here for additional data file
Genes (13): ALDH8A1, AMBRA1, BEX1, CASS4, FRMD8, HAO1, PALB2, PODNL1, R3HCC1, SPAG16, UBXN2B, VANGL1, WIPI1

Column: advancesADV2021006410-suppl2.xlsx-Table_S9-Unnamed_177
Caption: Click here for additional data file
Genes (12): CD177, CYP4F12, FTSJ3, HDAC11, HIPK1, MIA3, OSGEP, PRMT8, RETREG1, SLC61A1, TBC1D17, TMEM140

Column: advancesADV2021006410-suppl2.xlsx-Table_S9-Unnamed_178
Caption: Click here for additional data file
Genes (13): ACSM5, CCDC102B, COLEC11, DNAJC12, INTS8, MCOLN3, MTDH, MYOZ1, RNF208, TCEAL4, TOR1AIP2, YTHDF3, ZNF668

Column: advancesADV2021006410-suppl2.xlsx-Table_S9-Unnamed_179
Caption: Click here for additional data file
Genes (12): ACTR8, ADM2, ANKS1B, DDX60, GRTP1, HPSE2, KBTBD4, LILRA5, METTL8, SAMD14, SLC35E1, SLC38A4

Column: advancesADV2021006410-suppl2.xlsx-Table_S9-Unnamed_180
Caption: Click here for additional data file
Genes (11): AGMAT, C10orf88, CCR2, DOCK10, EXOC2, NEUROD6, PLXDC1, SENP5, SFXN1, SLC47A1, SVEP1

Column: advancesADV2021006410-suppl2.xlsx-Table_S9-Unnamed_181
Caption: Click here for additional data file
Genes (11): ATF7IP2, BIN3, ELSPBP1, MYO19, NCR3, NETO2, PCID2, TMEM176A, TTYH1, UBXN6, ZDHHC24

Column: advancesADV2021006410-suppl2.xlsx-Table_S9-Unnamed_182
Caption: Click here for additional data file
Genes (11): COL18A1, CYSLTR2, DYNLRB1, KANK3, NPVF, RUFY1, SLC12A5, SLC30A10, TIPRL, TM2D1, ZC3H15

Column: advancesADV2021006410-suppl2.xlsx-Table_S9-Unnamed_183
Caption: Click here for additional data file
Genes (11): APOM, CFHR5, FBRS, INTS5, KLHL1, SEMA6A, STIMATE, TIPRL, TM2D1, TSSK1B, UNC45A

Column: advancesADV2021006410-suppl2.xlsx-Table_S9-Unnamed_184
Caption: Click here for additional data file
Genes (10): AVPI1, CCR2, COG7, GBA3, IL17RC, INHBE, KRTAP1-1, MRPS15, NDRG4, NKRF

Column: advancesADV2021006410-suppl2.xlsx-Table_S9-Unnamed_185
Caption: Click here for additional data file
Genes (9): BCAN, MIA2, PBLD, PCNP, REEP1, TBC1D16, TEX261, TM2D1, TRIM48

Column: advancesADV2021006410-suppl2.xlsx-Table_S9-Unnamed_186
Caption: Click here for additional data file
Genes (9): ABCG5, ACTR8, ADM2, FAM184A, HSPB6, LRRC15, RTP4, SEC14L4, THAP11

Column: advancesADV2021006410-suppl2.xlsx-Table_S9-Unnamed_187
Caption: Click here for additional data file
Genes (7): ALDH8A1, IFIH1, PRRC1, SLC38A10, TRPM3, ZDHHC6, ZNF385D

Column: advancesADV2021006410-suppl2.xlsx-Table_S9-Unnamed_188
Caption: Click here for additional data file
Genes (8): MAP9, MRPL11, MYL6B, POPDC3, PRRC1, TRPM8, ZKSCAN3, ZNF358

Column: advancesADV2021006410-suppl2.xlsx-Table_S9-Unnamed_189
Caption: Click here for additional data file
Genes (7): ACD, CEP76, ECHDC3, MYL6B, RAB17, SLCO5A1, ZNF358

Column: advancesADV2021006410-suppl2.xlsx-Table_S9-Unnamed_190
Caption: Click here for additional data file
Genes (8): GNPTAB, GPR63, MRPL44, SIX5, SLC5A12, SPACA1, UGT2A3, YTHDF3

Column: advancesADV2021006410-suppl2.xlsx-Table_S9-Unnamed_191
Caption: Click here for additional data file
Genes (7): AGMAT, APOL6, CCDC70, DPY19L4, MRPS34, NPHP4, STMN4

Column: advancesADV2021006410-suppl2.xlsx-Table_S9-Unnamed_192
Caption: Click here for additional data file
Genes (7): BRIP1, C6orf120, DDX50, HOPX, INHBE, PPIL6, TMPRSS5

Column: advancesADV2021006410-suppl2.xlsx-Table_S9-Unnamed_193
Caption: Click here for additional data file
Genes (7): APOLD1, DPY19L4, GTF2H5, MYLK3, RUNDC3B, SPAG16, TRIM9

Column: advancesADV2021006410-suppl2.xlsx-Table_S9-Unnamed_194
Caption: Click here for additional data file
Genes (5): ARHGAP24, ATXN3L, CBLL1, CTRB2, IQCK
